Paper: PMC10698466
Source: Rummagene, which extracts columns of genes from supplementary tables. Genes are given as human symbols even where the study used another organism, and not in the table's order.

Column: WJCC-11-7593.nxml--Unnamed_0
Caption: HSP90AA1, SRC, HIF1A, TNF and MAPK3 with quercetin being -21.6109, -37.218, -40.1408, -37.7868, -38.3202, -61.201**5**  Molecular docking for key targets and their related compoundsTP53ALBESR1kaempferolHSP90AA1SRCHIF1AMAPK3TNFMAPK1
Genes (9): TNF, MAPK1, SRC, HSP90AA1, HIF1A, TP53, ALB, MAPK3, ESR1
